Paper: PMC4176188
Gene lists read by software from the paper's tables and supplementary files (Rummagene). Names were converted to human gene symbols, whatever the organism studied; row order is not kept.

Column: supp_gku823_nar-01465-x-2014-File009.pdf-1-Locus
Caption: SUPPLEMENTARY DATA
Genes (7): APEX1, CASP9, CYP26A1, KDM1A, KDM4A, OGG1, TGFBI
